Gene lists read by software from the paper's tables and supplementary files (Rummagene). Names were converted to human gene symbols, whatever the organism studied; row order is not kept.

Genes (6): WDR18, TBL2, TAF5L, COPA, PRPF4, WDTC1
Column: oncotarget-06-9657.pdf-5-Wd40

Paper: PMC4496387
